Paper: PMC5006166 (part 19 of 26)
Source: Rummagene, which extracts columns of genes from supplementary tables. Genes are given as human symbols even where the study used another organism, and not in the table's order.

Column: srep32404-s2.csv--gene_20
Caption: Supplementary Information
Genes (2458): AAAS, ABCA1, ABCA12, ABCA13, ABCA4, ABCA7, ABCB11, ABCB5, ABCC1, ABCC6, ABCC9, ABCF1, ABCF2, ABCG2, ABHD16A, ABHD17C, ABI3BP, ABLIM1, ABLIM3, ABO, ABRAXAS2, ABTB2, ACAD11, ACAN, ACBD6, ACKR1, ACO1, ACOT9, ACSF3, ACSM1, ACSS1, ACTG1, ACTN4, ACVR1, ADA2, ADAD1, ADAM12, ADAM22, ADAM23, ADAM28, ADAM32, ADAMTS12, ADAMTS16, ADAMTS17, ADAMTS18, ADAMTS5, ADAMTS6, ADAMTS9, ADAMTSL1, ADAMTSL3, ADARB2, ADCY10, ADCY8, ADCY9, ADD2, ADGRA3, ADGRD1, ADGRE1, ADGRF5, ADGRG6, ADGRL2, ADGRL3, ADPRS, ADRA1A, ADRA1B, ADRA1D, AEBP1, AFAP1, AFF1, AFF3, AFG2B, AGBL1, AGBL3, AGBL4, AGER, AGPAT1, AGTR1, AGTR2, AHCYL2, AHI1, AHRR, AIF1, AIFM2, AIG1, AJAP1, AK5, AK9, AKAP1, AKAP12, AKAP6, AKAP7, AKAP9, AKNA, AKNAD1, AKR1C3, AKR1C8, ALCAM, ALDH1A2, ALDH1L1, ALDH9A1, ALG6, ALG8, ALK, ALOX15, ALPK1, ALPL, ALX4, AMPH, ANGPT1, ANGPTL4, ANK1, ANK2, ANK3, ANKLE1, ANKMY2, ANKRD11, ANKRD12, ANKRD17, ANKRD22, ANKRD44, ANKRD6, ANKS1A, ANKS1B, ANO2, ANO3, ANO4, ANPEP, ANXA11, ANXA4, ANXA6, ANXA9, AOX1, AP1G1, AP1S3, APCDD1, APEH, APLP2, APOBEC3H, APOBEC4, APOC1, APOLD1, APOM, APPBP2, APTX, ARAP2, ARB2A, ARC, ARG1, ARHGAP10, ARHGAP11B, ARHGAP20, ARHGAP24, ARHGAP26, ARHGAP31, ARHGAP35, ARHGAP42, ARHGEF10, ARHGEF18, ARHGEF28, ARHGEF3, ARID1B, ARID3A, ARID5B, ARK2C, ARL15, ARL8B, ARMC9, ARNT2, ARPC5, ARSG, ARVCF, ASAP1, ASIC2, ASPA, ASPH, ASTN1, ASTN2, ASXL3, ATCAY, ATE1, ATF6, ATG5, ATL1, ATM, ATP10A, ATP10B, ATP11A, ATP13A4, ATP2B4, ATP2C2, ATP6V0A4, ATP6V1B1, ATP8A1, ATP8A2, ATP8B1, ATP9A, ATRNL1, ATXN1, ATXN2, ATXN2L, AUH, AVEN, AVL9, B3GAT2, B4GALNT3, BABAM1, BABAM2, BACE2, BACH1, BACH2, BAG6, BAIAP2, BAIAP2L1, BARX2, BAZ1B, BAZ2B, BBOX1, BBS5, BBS9, BCAP29, BCAR1, BCAS1, BCAS3, BCAT1, BCHE, BCL11A, BCL2, BCR, BDNF, BEAN1, BEND5, BEND7, BFSP2, BICD1, BID, BIN1, BIN2, BIVM, BLK, BLMH, BLTP3A, BMAL1, BMAL2, BMP6, BMPER, BNC2, BORCS7, BORCS8, BPIFA1, BPIFA3, BPIFC, BRAP, BRD2, BRINP2, BRIP1, BSN, BTBD9, BTN2A1, BTN3A2, BTRC, C12orf42, C12orf75, C14orf132, C14orf39, C17orf78, C1QTNF7, C1orf174, C22orf31, C2CD2, C6orf15, C6orf47, C6orf58, C8B, C8orf34, CA10, CAB39L, CABS1, CACNA1A, CACNA1C, CACNA1I, CACNA2D1, CACNA2D2, CACNA2D3, CACNA2D4, CACNB1, CACNB2, CACNB4, CACNG2, CADM1, CADM3, CADPS, CADPS2, CALCR, CALD1, CALHM4, CALN1, CAMK1G, CAMK2D, CAMK4, CAMKK1, CAMKMT, CAMSAP1, CAMSAP2, CAMTA1, CAPN14, CAPN2, CAPSL, CAPZB, CARD9, CARMIL1, CASP8, CASP8AP2, CASQ2, CAST, CASZ1, CATSPER3, CATSPER4, CAV2, CBX7, CCDC102A, CCDC146, CCDC148, CCDC170, CCDC3, CCDC33, CCDC38, CCDC62, CCDC63, CCDC68, CCDC69, CCDC81, CCDC83, CCDC91, CCHCR1, CCM2, CCND1, CCND3, CCNJL, CCNY, CCR2, CCSER1, CCT2, CD163, CD163L1, CD200, CD226, CD247, CD276, CD2AP, CD44, CD53, CD55, CD6, CD74, CD80, CDC37, CDC42, CDC42BPA, CDC42BPB, CDC42BPG, CDC42SE1, CDCA7L, CDH10, CDH12, CDH13, CDH15, CDH2, CDH23, CDH26, CDH4, CDH5, CDH6, CDH8, CDH9, CDK10, CDK12, CDK14, CDK5RAP1, CDK5RAP2, CDK8, CDKAL1, CDKN1B, CDKN2A, CDKN2B, CDSN, CDYL, CEACAM20, CELA1, CELF2, CEMIP, CEMIP2, CENPP, CENPQ, CEP112, CEP152, CEP57L1, CEP89, CEP95, CERS6, CES1, CES5A, CETP, CFAP43, CFAP44, CFAP47, CFAP65, CFAP69, CFAP77, CFB, CFDP1, CFH, CFHR3, CFTR, CHD6, CHEK2, CHMP4C, CHN1, CHN2, CHRM2, CHRM5, CHRNA1, CHRNA6, CHRNG, CHST11, CHST15, CHST3, CIITA, CILK1, CILP, CILP2, CISD1, CKM, CLASP2, CLCA1, CLCN6, CLDN14, CLDN2, CLEC12B, CLEC16A, CLEC4M, CLINT1, CLPTM1L, CLSTN2, CLTCL1, CLU, CLYBL, CMIP, CMTM8, CMTR1, CNDP1, CNDP2, CNGB3, CNOT1, CNOT2, CNPY3, CNST, CNTN1, CNTN4, CNTN5, CNTN6, CNTNAP2, CNTNAP4, CNTNAP5, CNTRL, COG3, COG5, COL11A1, COL11A2, COL12A1, COL13A1, COL14A1, COL17A1, COL18A1, COL19A1, COL1A2, COL22A1, COL25A1, COL26A1, COL27A1, COL28A1, COL2A1, COL4A1, COL4A2, COL4A3, COL5A1, COL8A2, COL9A3, COLEC12, COLGALT1, COMMD1, COMMD10, CORIN, CORO7, COTL1, COX7B2, CPAMD8, CPB1, CPEB4, CPED1, CPLX2, CPM, CPN1, CPN2, CPNE4, CPNE7, CPNE9, CPQ, CPS1, CPT1A, CPVL, CR1, CRADD, CRB1, CREB3L2, CREB5, CREBL2, CRHR1, CRMP1, CRNKL1, CRP, CRX, CRYAA, CRYL1, CSF1R, CSGALNACT1, CSMD1, CSMD2, CSMD3, CSNK2A1, CSRNP3, CSRP1, CST2, CSTA, CT83, CTDSPL, CTIF, CTNNA2, CTNNA3, CTNND2, CTU2, CUBN, CUL9, CUX1, CUX2, CWH43, CXADR, CYB5A, CYB5B, CYP1B1, CYP27C1, CYP2C19, CYP2C8, CYP4F22, CYP4F8, CYP7B1, CYRIB, CYTH1, DAAM1, DAB1, DAB2, DACH1, DAGLA, DAP, DAPK1, DARS1, DBN1, DBNDD1, DBNL, DCAKD, DCBLD1, DCC, DCDC2, DCHS1, DCHS2, DCLK1, DCLK2, DCLK3, DCP1B, DCSTAMP, DCT, DCUN1D5, DDR1, DDRGK1, DDX31, DDX39B, DEF8, DEFB125, DENND10, DENND1B, DENND2A, DENND3, DENND4A, DENND4B, DEPDC5, DERA, DEUP1, DGKH, DGKQ, DHODH, DHRS3, DHX16, DIDO1, DIO1, DIP2C, DKK2, DKK3, DLC1, DLG2, DLGAP1, DMD, DMPK, DMRT1, DNAAF10, DNAH10, DNAH11, DNAH3, DNAH8, DNAH9, DNAJC16, DNAJC24, DNAJC6, DNASE2B, DNER, DNM3, DNMBP, DNMT3B, DNTTIP1, DOCK1, DOCK3, DOCK4, DOCK5, DOCK8, DOCK9, DOK6, DOT1L, DPEP1, DPF3, DPH2, DPP10, DPP8, DPY30, DPYD, DPYSL2, DRAM1, DRC4, DRD2, DRGX, DSCAM, DSCAML1, DSE, DSTYK, DTHD1, DTNB, DTWD2, DTX4, DUS4L, DUSP14, DUSP16, DUXA, DYNC1I1, DYNC2H1, DYSF, DZANK1, E2F1, E2F3, EBF1, EBF3, EBF4, ECI2, ECM2, EED, EFCAB11, EFCAB14, EFCAB6, EFEMP1, EFHC2, EGFLAM, EHMT1, EHMT2, EIF2AK1, EIF2B3, EIF2S1, EIF3A, EIF3F, EIF3K, EIF3L, EIF4G1, ELF1, ELL, ELMO1, ELP1, EMC8, EMILIN2, EML2, ENPEP, EPHA5, EPHX1, EPO, EPSTI1, ERAP2, ERBB3, ERC2, ERCC4, ERGIC1, ERICH1, ERICH3, ERN2, ERO1A, ERO1B, ERP44, ESPL1, ESR1, ESRRG, ETAA1, ETFB, EVA1C, EXOC1, EXOC4, EXOSC2, EXT1, EYA1, EYA2, EYA4, EYS, F13A1, F2, FA2H, FADS1, FAM110B, FAM124B, FAM133A, FAM135B, FAM13A, FAM149A, FAM184B, FAM217A, FAM227B, FAM234A, FAM3C, FAM53B, FANCA, FARP1, FARS2, FARSA, FAS, FAT1, FAT3, FAT4, FBLIM1, FBLN1, FBN2, FBXL17, FBXL20, FBXL22, FBXL7, FBXO11, FBXO15, FBXO21, FBXO38, FBXO42, FBXW11, FCER1A, FDFT1, FECH, FER, FERRY3, FGD5, FGD6, FGF10, FGF12, FGF13, FGF14, FGF7, FGG, FGGY, FHIT, FHOD3, FKBP6, FKTN, FLACC1, FLOT1, FLT1, FMN1, FMN2, FMNL2, FN1, FNBP1L, FNDC3B, FOCAD, FOLR1, FOS, FOXE1, FOXK1, FOXN3, FOXP2, FRA10AC1, FREM1, FREM2, FRMD3, FRMD6, FRMD7, FRMPD4, FRY, FSTL4, FTO, FUT2, FUT7, FXN, FXYD1, FXYD3, FYB1, G6PD, GABBR1, GABBR2, GABRB1, GABRB2, GABRG3, GABRP, GADL1, GAL, GALNT13, GALNT14, GALNT17, GALNT18, GALNT5, GALNTL6, GALP, GAP43, GARIN2, GAS7, GATA3, GATAD2A, GBE1, GCKR, GDF5, GEMIN7, GET1, GFAP, GFOD1, GFRA1, GIGYF1, GJB2, GK, GLIS2, GLIS3, GLT1D1, GLT8D1, GLT8D2, GMDS, GNA12, GNA14, GNA15, GNAI1, GNAO1, GNAS, GNG4, GNG7, GNL3, GNPTAB, GOLGA1, GOLGA3, GOLGA8H, GOLGB1, GOLM1, GP1BA, GPA33, GPALPP1, GPANK1, GPATCH1, GPC5, GPC6, GPLD1, GPM6A, GPR137C, GPR149, GPR156, GPR158, GPR160, GPR176, GPR183, GPR19, GPR35, GPR37, GPR65, GPR88, GPSM3, GRAMD1B, GRB10, GRB2, GREB1, GRIA4, GRID2, GRIK2, GRIK4, GRIN2A, GRIN2B, GRIN3A, GRIP1, GRK4, GRK5, GRM1, GRM4, GRM5, GRM7, GRM8, GRXCR1, GSAP, GSDMA, GSDMB, GSDME, GSG1, GSG1L, GSTA4, GSTM1, GTF2F1, GTF2H1, GTF2H4, GUCY1A1, GUCY1A2, HAL, HAO1, HAUS1, HBB, HBG1, HBZ, HDAC4, HDAC5, HDAC7, HDAC9, HECTD4, HECW1, HEPHL1, HERC2, HFE, HHLA2, HIBADH, HIC2, HIF1AN, HIP1, HIRA, HIVEP3, HK2, HLA-B, HLA-C, HLA-DOB, HLA-DPA1, HLA-DPB1, HLA-DQA2, HLA-DQB1, HLA-DQB2, HLA-DRA, HLTF, HMCN2, HNF1A, HNF1B, HNF4G, HNRNPAB, HORMAD2, HOXC4, HPR, HPSE, HPSE2, HS3ST3A1, HS3ST4, HS6ST3, HSD11B1, HSD17B12, HSD17B14, HSD17B8, HSDL2, HSF2, HSP90AA1, HSPA14, HSPA1B, HSPB8, HSPE1-MOB4, HTR1E, HTT, HUNK, HYCC1, HYDIN, HYKK, IBSP, ICA1, ICAM1, ICAM3, ICAM5, IDO2, IFIT1B, IFNGR1, IFNL3, IFRD1, IFT74, IFT80, IGF2BP1, IGF2BP2, IGF2R, IGLL1, IGSF21, IKZF2, IKZF3, IL10, IL10RB, IL12B, IL12RB2, IL13, IL17F, IL17RA, IL17RC, IL17RD, IL17REL, IL18, IL18R1, IL1RAP, IL21R, IL26, IL27, IL2RA, IL2RB, IL33R, IL38, IL5RA, IL6R, IL7R, ILDR1, ILF2, ILF3, ILRUN, IMPG2, INAVA, INO80, INPP4B, INPP5A, INPP5B, INSIG2, INTS11, INTS13, INTS2, IP6K3, IPCEF1, IPO11, IPO8, IQGAP2, IRAG1, IRAG2, IRAK3, IRAK4, IREB2, IRF4, IRF5, IRS1, ISG20, ISM1, ITCH, ITFG1, ITGA4, ITGAM, ITGAX, ITGB8, ITIH1, ITIH3, ITIH5, ITPA, ITPK1, ITPKB, ITPR1, ITPR3, ITPRID1, ITPRID2, ITSN1, IVD, IZUMO1, JAG1, JAKMIP1, JAKMIP3, JAML, JARID2, JAZF1, JMJD4, JPH1, JPH3, KANK1, KANSL1L, KAT2B, KAZN, KBTBD12, KCNAB1, KCNAB2, KCNB1, KCNB2, KCND2, KCND3, KCNG2, KCNH1, KCNH8, KCNIP1, KCNIP4, KCNJ6, KCNK10, KCNK12, KCNK17, KCNK2, KCNK5, KCNMA1, KCNN3, KCNQ1, KCNQ3, KCNQ4, KCNQ5, KCNT2, KCNU1, KCTD10, KCTD16, KDM1A, KDM4C, KHDRBS2, KIAA0319L, KIAA1217, KIAA1549L, KIAA1671, KIAA1958, KIF13B, KIF16B, KIF1B, KIF20B, KIF26B, KIF6, KIF7, KIFC3, KIRREL1, KIRREL3, KITLG, KIZ, KLF12, KLF5, KLHL22, KLHL32, KLHL33, KMT5C, KPNA5, KRT1, KRT33A, KSR2, KYNU, L3MBTL4, LACTB2, LAMA2, LAMA3, LAMB1, LAMC3, LARGE1, LARGE2, LARP6, LARS2, LBX1, LCOR, LCT, LDB2, LDLRAD4, LEF1, LEKR1, LEMD2, LEPROTL1, LGALS13, LGMN, LGR4, LHFPL2, LHFPL3, LHFPL5, LHFPL6, LHX6, LIFR, LILRB4, LIMCH1, LIMS1, LIN28A, LIN7C, LINGO2, LIPC, LLGL1, LMBRD2, LMNTD1, LNX1, LNX2, LOXHD1, LOXL1, LPAR1, LPCAT1, LPIN2, LPP, LPXN, LRBA, LRMDA, LRP1, LRP2, LRP4, LRP5, LRPAP1, LRRC2, LRRC20, LRRC34, LRRC4C, LRRC7, LRRIQ4, LRRK2, LRRTM4, LSAMP, LSM11, LSM4, LSS, LST1, LTA, LTA4H, LTBP1, LTC4S, LTF, LUC7L, LUZP1, LXN, LY6D, LY6G6C, LY6G6F, LY6K, LYN, LYST, LZTR1, LZTS2, MACF1, MACROD2, MAGI1, MAGI2, MAGI3, MAGOH, MAK, MAML2, MAMLD1, MAN1C1, MAN2B2, MAOA, MAP2K5, MAP3K19, MAP3K5, MAP3K7, MAP3K7CL, MAP3K8, MAPK10, MAPK4, MAPKAP1, MAPT, MARK3, MARK4, MAST3, MAST4, MATN2, MBP, MBTPS2, MC1R, MCAT, MCC, MCF2L, MCHR2, MCM3AP, MCM5, MCPH1, MCTP1, MCTP2, MDGA2, ME2, MEAF6, MECOM, MED13, MED24, MED27, MEF2C, MEF2D, MEGF11, MEGF9, MERTK, METTL24, METTL2A, MFHAS1, MFN2, MGAT4C, MGAT5B, MGST2, MGST3, MIA2, MIA3, MICA, MICAL2, MIIP, MIMS1, MINDY4, MIS18BP1, MITF, MKKS, MKX, MLF1, MLLT10, MLLT3, MMAB, MMP17, MMP2, MMP20, MMP25, MMP26, MMS22L, MN1, MNAT1, MOB4, MOGAT1, MORC1, MPP4, MPP7, MPPED2, MPRIP, MRAS, MRPL37, MRPL4, MRPL43, MRPL47, MRPL48, MRRF, MS4A6A, MSH2, MSH3, MSH5, MSI2, MSRA, MSRB3, MST1, MTAP, MTCL1, MTDH, MTF1, MTG1, MTHFS, MTMR3, MTURN, MTUS1, MTX1, MUC16, MUC21, MUC22, MUCL3, MVB12A, MVB12B, MVK, MXI1, MXRA7, MYB, MYEF2, MYH14, MYH6, MYH7B, MYH9, MYLK, MYLK4, MYNN, MYO15A, MYO16, MYO18B, MYO19, MYO1D, MYO3B, MYO5A, MYO5B, MYPN, MYRIP, MYT1, NAA60, NAALADL2, NACA2, NACC2, NALCN, NALF1, NAP1L4, NAT8, NAV2, NAV3, NBEA, NCAM2, NCAPH2, NCK2, NCKAP5, NCOA6, NCOR2, NCR3, NDC80, NDFIP1, NDP, NDST1, NDST4, NDUFA13, NDUFB10, NDUFB6, NDUFB9, NEDD4, NEDD4L, NEDD9, NEGR1, NELFE, NELL1, NELL2, NETO1, NF1, NFASC, NFATC2, NFIB, NFIC, NFKB1, NFKBIL1, NFRKB, NGF, NIBAN1, NID1, NIPA1, NIPAL4, NKAIN2, NKAIN3, NKX2-3, NKX2-6, NLGN1, NLGN4X, NLRC4, NLRC5, NLRP1, NLRP11, NLRP13, NLRP4, NLRP9, NME8, NMNAT2, NMT1, NOC3L, NOD2, NOL4, NOL8, NOS1, NOX4, NPAS2, NPAS3, NPLOC4, NPRL3, NPSR1, NR3C2, NR5A2, NRG3, NRG4, NRIP1, NRP2, NRXN2, NSD1, NSF, NSRP1, NT5DC1, NTM, NTMT1, NTN1, NTNG1, NTNG2, NTRK2, NTRK3, NUDCD1, NUDT17, NUDT8, NUFIP1, NUGGC, NUP205, NUP210, NUP35, NUP37, NUP58, NUP62, NVL, NWD2, NXPE1, NXPE4, NXPH1, NXPH2, OARD1, OAS3, OBP2A, OCA2, OLA1, OLFM3, OLFML2B, ONECUT3, OPCML, OPRM1, OPTN, OR10J1, OR12D3, OR2L13, OR4A15, OR51B2, OR51B5, OR51B6, OR51E2, OR51F1, OR51I1, OR52I2, OR8A1, OSBP2, OSBPL10, OSBPL1A, OSBPL2, OSBPL3, OSBPL8, OSGIN1, OSM, OSMR, OSTM1, OTOG, OTOGL, OTUD3, OXR1, P2RX7, P2RY2, P3H2, PAAF1, PACRG, PAG1, PALD1, PALM2AKAP2, PALS1, PANK1, PANX1, PAPPA, PAPSS1, PARD3, PARD3B, PARK7, PARP1, PARVA, PATJ, PAX5, PAX8, PAX9, PBX1, PBX2, PC, PCCA, PCDH11X, PCDH15, PCDH9, PCIF1, PCM1, PCMTD1, PCNP, PCNT, PCSK2, PCSK5, PDE10A, PDE11A, PDE3A, PDE4A, PDE4B, PDE4D, PDE6C, PDE6D, PDE7B, PDE8A, PDE8B, PDGFD, PDGFRL, PDILT, PDSS1, PDZRN3, PEBP4, PEPD, PEX14, PGBD1, PGLYRP3, PGR, PHACTR1, PHACTR3, PHEX, PHF2, PHF20, PHRF1, PIAS2, PIEZO2, PIGN, PIGQ, PIGU, PIK3AP1, PIK3CB, PIK3CG, PIK3IP1, PIP5K1B, PITPNC1, PITRM1, PIWIL4, PKD2, PKD2L1, PKHD1, PKIA, PKNOX2, PLA2G3, PLA2G4A, PLA2G4C, PLA2G6, PLAGL1, PLB1, PLCB1, PLCE1, PLCG2, PLCL1, PLCL2, PLCXD3, PLD5, PLEKHA6, PLEKHD1, PLEKHG1, PLEKHM1, PLEKHM3, PLK3, PLOD1, PLPP3, PLPPR1, PLS1, PLS3, PLXDC2, PLXNA2, PLXNA4, PMEPA1, PML, PNKD, PNPLA3, PNPLA5, PNPLA6, POC1B, PODN, POLE, POLI, POLQ, POLR1D, POLR1H, POLR3C, POP4, POPDC1, POU2AF1, POU2F1, POU2F3, POU5F1, PPA2, PPARD, PPARGC1A, PPAT, PPFIBP1, PPFIBP2, PPHLN1, PPM1H, PPP1R12B, PPP1R18, PPP2R2B, PPP4R3A, PPP6R3, PPT1, PRAMEF12, PRB2, PRDM10, PRDM11, PRDM14, PRDM15, PRDM16, PRDM7, PREX1, PREX2, PRICKLE2, PRIM2, PRKAG2, PRKAR2B, PRKCA, PRKCB, PRKCH, PRKCQ, PRL, PRMT1, PRMT7, PRMT8, PROM1, PRPF18, PRR16, PRR5, PRR5L, PRRC2A, PRUNE1, PSAT1, PSCA, PSMA4, PSMB4, PSMD3, PSORS1C1, PSORS1C2, PTBP3, PTCH2, PTCHD1, PTGER3, PTGES, PTGFR, PTGIR, PTGS2, PTHLH, PTK7, PTPDC1, PTPN14, PTPN2, PTPN21, PTPN9, PTPRC, PTPRD, PTPRE, PTPRG, PTPRJ, PTPRM, PTPRN2, PTPRR, PTPRT, PTPRZ1, PUM1, PVALEF, PXDNL, PXK, PXMP4, PYGL, PYROXD2, QSER1, QTGAL, R3HDM1, RAB10, RAB20, RAB3C, RAB3GAP1, RAB40C, RAB5A, RABGAP1L, RAC2, RAD1, RAD51B, RAI14, RALY, RAMP1, RANBP1, RANBP17, RANBP3L, RAP1GAP2, RAPGEF1, RARRES1, RARS1, RASAL2, RASGEF1C, RASGRF1, RASGRF2, RASGRP3, RASL10B, RASSF5, RAVER1, RBFOX1, RBFOX2, RBL2, RBM11, RBM26, RBMS3, RBP1, RCAN2, RCL1, RCVRN, RDH5, RECQL, RELCH, RELN, REPS2, RERG, RFC2, RFT1, RFTN1, RFX2, RFX3, RGMA, RGS12, RGS14, RGS6, RHD, RHOG, RHPN2, RIIAD1, RIMS1, RING1, RIPK4, RIT1, RIT2, RMDN2, RNF115, RNF149, RNF150, RNF181, RNF182, RNF212, RNF220, RNF39, RNF43, RNF5, RNF7, RNGTT, RNLS, ROBO1, ROBO2, ROR1, ROR2, RORA, RORB, RPA3, RPE65, RPGRIP1L, RPRD2, RPS11, RPS6KA2, RPS6KA5, RPTOR, RRM1, RSBN1, RSPH1, RSPH14, RSPH4A, RSRP1, RSU1, RTEL1, RTF2, RTP3, RUBCN, RUNDC3B, RUNX1, RUNX2, RWDD1, RXFP2, RXRB, RYR3, S1PR2, SAFB2, SAMD12, SAMD4A, SAMD9L, SAMM50, SAR1A, SASH1, SATB1, SATB2, SAXO1, SBF1, SBF2, SCAI, SCAND3, SCAPER, SCCPDH, SCD5, SCFD2, SCG3, SCGB1A1, SCHIP1, SCIN, SCLT1, SCML4, SCN2B, SCN7A, SCN8A, SCNN1B, SCTR, SCUBE1, SDF2L1, SDK2, SDR9C7, SEC13, SEC16B, SEC23A, SECTM1, SELENOW, SEMA3A, SEMA3C, SEMA3E, SEMA4G, SEMA6B, SEMA7A, SENP6, SERAC1, SERGEF, SERPINA1, SERPINB5, SERPINE2, SERPINE3, SERPING1, SETBP1, SEZ6L, SEZ6L2, SF3B1, SFMBT1, SFTA2, SFTPD, SGCD, SGCZ, SGIP1, SGK1, SGMS1, SGSH, SGSM1, SH2B3, SH3BP5, SH3GL2, SH3RF1, SH3TC1, SHANK2, SHISA6, SHISA9, SHKBP1, SHQ1, SHROOM3, SIAH3, SIPA1L1, SIRT4, SIX6, SKAP1, SKIC2, SKIL, SLC10A7, SLC12A8, SLC12A9, SLC13A1, SLC14A1, SLC14A2, SLC15A1, SLC15A4, SLC17A3, SLC17A5, SLC17A8, SLC18A2, SLC19A3, SLC1A2, SLC1A3, SLC22A1, SLC22A12, SLC22A2, SLC22A3, SLC24A2, SLC24A3, SLC24A5, SLC25A37, SLC25A43, SLC26A3, SLC26A5, SLC26A9, SLC28A1, SLC28A3, SLC29A3, SLC2A13, SLC2A9, SLC30A6, SLC30A8, SLC34A1, SLC35D2, SLC35F1, SLC35F3, SLC35F4, SLC36A4, SLC38A7, SLC39A1, SLC39A10, SLC39A11, SLC39A8, SLC44A4, SLC45A2, SLC47A1, SLC4A4, SLC4A5, SLC5A11, SLC5A12, SLC67A1, SLC6A13, SLC6A17, SLC6A19, SLC6A20, SLC6A3, SLC6A5, SLC7A8, SLC7A9, SLC8A1, SLC8A3, SLC9A1, SLC9A4, SLC9A9, SLCO1B1, SLCO5A1, SLF2, SLIT1, SLIT2, SLIT3, SLX4, SMAD3, SMAD7, SMAP2, SMARCA2, SMC6, SMG6, SMIM8, SMOC1, SMOC2, SMTN, SMU1, SMURF2, SMYD2, SMYD3, SNAP47, SND1, SNRNP48, SNRPC, SNRPD3, SNTA1, SNTB1, SNTG1, SNX13, SNX24, SNX27, SNX29, SNX6, SNX9, SOAT1, SOD2, SORBS1, SORBS2, SORCS1, SORCS2, SORCS3, SORL1, SOX17, SOX5, SOX6, SP1, SPAG16, SPAST, SPATA13, SPATA2L, SPATA31E1, SPATA33, SPATA6L, SPATS2L, SPEF2, SPEN, SPHKAP, SPIDR, SPINK8, SPINT1, SPIRE1, SPOCK3, SPON1, SPRED3, SPSB1, SPSB4, SPTA1, SPTBN4, SPTBN5, SQOR, SRBD1, SRCIN1, SRD5A2, SRFBP1, SRGAP1, SRP72, SRPK1, SRRM4, ST18, ST6GALNAC3, ST8SIA2, ST8SIA6, STAMBPL1, STARD13, STARD3NL, STAT3, STAT4, STAT5B, STIM1, STIMATE-MUSTN1, STK10, STK11, STK24, STK3, STK31, STK32A, STK32B, STK32C, STK36, STK38L, STK39, STK4, STK40, STMN2, STON2, STOX2, STPG2, STRN4, STXBP5, SUGCT, SULF2, SULT1B1, SULT2B1, SULT4A1, SUMF2, SURF4, SUSD5, SUV39H2, SV2B, SV2C, SVEP1, SVIL, SWAP70, SYCE3, SYCP1, SYK, SYNDIG1, SYNE1, SYNJ2BP, SYNPO, SYT1, SYT14, SYT17, SYT9, TAB2, TACC1, TACC2, TACC3, TAF15, TAF1B, TAF3, TAF4, TAF5L, TAFA1, TAFA2, TAFA5, TANC1, TAP1, TAP2, TBC1D1, TBC1D21, TBC1D22A, TBC1D26, TBC1D2B, TBC1D31, TBC1D5, TBC1D9, TBCEL, TBCK, TBX10, TBX2, TBX21, TBXAS1, TCERG1, TCF25, TCF3, TCF7L1, TCF7L2, TCP11, TDO2, TECRL, TECTB, TEKTL1, TENM1, TENM2, TENM4, TERT, TESK2, TESMIN, TESPA1, TET2, TEX12, TEX36, TFAP2B, TFAP2D, TFB1M, TFDP2, TFF1, TFR2, TGFBR2, TGFBR3, THADA, THOC1, THPO, THRB, THSD7A, THSD7B, TIAM1, TIAM2, TICRR, TIMELESS, TIMM21, TIMM23, TIMP2, TIMP3, TIPARP, TIRAP, TJAP1, TJP2, TLE4, TLL1, TLN2, TLR1, TLR10, TM7SF3, TM9SF4, TMC2, TMCO1, TMEM108, TMEM132B, TMEM132C, TMEM132D, TMEM183A, TMEM201, TMEM213, TMEM233, TMEM248, TMEM254, TMEM258, TMEM263, TMEM39A, TMEM51, TMEM79, TMEM87A, TMPO, TMPRSS15, TMPRSS4, TMPRSS6, TMTC1, TMTC2, TNFAIP3, TNFRSF11A, TNFRSF11B, TNFRSF13B, TNFRSF19, TNFSF11, TNFSF15, TNIK, TNIP1, TNKS, TNNT2, TNNT3, TNPO3, TNR, TNRC6B, TNS1, TNXB, TOGARAM1, TOMM40, TOP3B, TOPAZ1, TOX2, TP63, TPO, TPPP, TRAPPC11, TRAPPC3, TRAPPC9, TRDMT1, TRDN, TREM1, TRIM10, TRIM31, TRIM39, TRIM41, TRIM46, TRIM9, TRMT9B, TRPM3, TRPM8, TRPS1, TRRAP, TSBP1, TSHR, TSHZ2, TSLIG3B, TSPAN11, TSPAN14, TSPAN15, TSPAN18, TSPAN9, TSPEAR, TSPYL5, TSSK6, TTC3, TTC6, TTL, TTLL11, TTLL6, TUBD1, TUBGCP3, TUSC3, TXNRD2, TYK2, TYMP, TYR, TYRO3, UBA6, UBASH3B, UBE2D2, UBE2E2, UBE2J1, UBE2L3, UBE2Q2, UBE2V1, UBE4B, UBLCP1, UBQLNL, UBR7, UBXN11, UBXN4, UCK2, UFSP1, UGGT2, UGT1A10, UGT2B7, UGT3A2, UHRF1, ULK4, UMOD, UMODL1, UNC13C, UNC5D, UNCX, UPB1, UQCC1, UQCC2, URI1, UROC1, USF3, USP14, USP22, USP3, USP40, USP43, USP47, USP53, USP8, UST, UTP25, UTRN, UTS2B, VANGL1, VARS2, VASH2, VAT1L, VAV1, VAV2, VAV3, VAX2, VDR, VEZT, VIT, VLDLR, VOPP1, VPS13B, VPS37A, VRK3, VSIG2, VSTM1, VSTM2A, VWA3B, VWA8, VWF, WAPL, WASL, WDFY3, WDFY4, WDPCP, WDR12, WDR20, WDR25, WDR33, WDR37, WDR72, WDR82, WHR1, WIPF1, WIPF2, WIPF3, WNK2, WNT16, WNT3, WNT3A, WNT4, WRN, WSCD2, WWC1, WWOX, WWP2, XIRP2, XKR6, XKR9, XPO7, XRN1, XYLT1, YBX3, YDJC, YEATS2, YJEFN3, YRDC, ZBP1, ZBTB11, ZBTB20, ZBTB38, ZBTB46, ZC3H3, ZC3H7A, ZC3HAV1, ZDHHC17, ZDHHC19, ZDHHC2, ZDHHC6, ZFAT, ZFHX3, ZFP90, ZFP91, ZFPM2, ZFYVE28, ZGPAT, ZHX2, ZKSCAN3, ZMAT4, ZMIZ1, ZMYND11, ZNF112, ZNF207, ZNF229, ZNF282, ZNF311, ZNF318, ZNF366, ZNF385B, ZNF385D, ZNF396, ZNF407, ZNF415, ZNF423, ZNF468, ZNF516, ZNF555, ZNF607, ZNF667, ZNF704, ZNF71, ZNF784, ZNF789, ZNF804B, ZNF81, ZNF827, ZNF83, ZNF831, ZNF844, ZRANB3, ZSCAN12, ZSCAN26, ZSWIM3
